Paper: PMC10996528
Gene lists read by software from the paper's tables and supplementary files (Rummagene). Names were converted to human gene symbols, whatever the organism studied; row order is not kept.

Column: nihpp-2024.03.23.586361v1.nxml-Table_2-Antibody_target
Genes (8): TUBB3, SOX9, TUBA4A, CDH2, TUBB2A, SNAI2, PAX7, CDH1
